Paper: PMC9187634
Gene lists read by software from the paper's tables and supplementary files (Rummagene). Names were converted to human gene symbols, whatever the organism studied; row order is not kept.

Column: 41598_2022_14376_MOESM2_ESM.xlsx-Table_S1-Supplementary_Table_S1_Common_genes_identified_by_both_Fst_and_XP-EHH_methods_in_ID_camels
Caption: well as for common genes identified by both methods for ID (31) (Supplementary Table **S1**)  Supplementary Information 2
Genes (30): BDH1 CEP19 CRADD DLG1 DOCK10 DUT EMILIN2 EXT1 FAM171A1 FBN1 FRAS1 GRIA1 IMMP2L JAK1 KAZN MELTF MRPL1 NDC1 NMT2 NRROS PAK2 PFKM PIGX SCFD2 SENP1 SENP5 SLC12A1 SOCS2 TENT4A YIPF1

Column: 41598_2022_14376_MOESM2_ESM.xlsx-Table_S2-Supplementary_Table_S2_Common_genes_identified_by_both_Fst_and_XP-EHH_methods_in_IB_camels
Caption: well as for common genes identified by both methods for ID (31) (Supplementary Table **S1**)  Supplementary Information 2
Genes (20): ACTR1B ANK1 ANKS1B ARHGEF7 ATP13A4 CAMK4 CCDC14 CEBPB COL19A1 DENND4A FAM178B GIGYF2 HSPA13 NGEF OPA1 SNORC TEX29 TRPM6 UBE2V1 ZNF516

Column: 41598_2022_14376_MOESM2_ESM.xlsx-Table_S7-Supplementary_Table_S7_Common_genes_identified_by_both_Fst_and_XP-EHH_methods_in_AP_camels
Caption: well as for common genes identified by both methods for ID (31) (Supplementary Table **S1**)  Supplementary Information 2
Genes (26): AGBL4 CCSER1 COL11A1 COL5A2 CTNNB1 DNAJC1 DZIP3 EIF2A ERC2 FBRSL1 FEZF1 GCNT1 HMGCLL1 MSI2 NALF1 NCALD NLK NR5A2 PRUNE2 ROBO1 SERP1 TRPM3 TSC22D2 ULK4 XRCC2 ZNF699

Column: 41598_2022_14376_MOESM2_ESM.xlsx-Table_S8-Supplementary_Table_S8_Common_genes_identified_by_both_Fst_and_XP-EHH_methods_in_CM_camels
Caption: well as for common genes identified by both methods for ID (31) (Supplementary Table **S1**)  Supplementary Information 2
Genes (16): ANKMY1 CACNA1B DKK3 FAM227B GPATCH11 GPC1 HEATR5B MAN2A1 NRP1 POLR1B PREX2 RAP1GAP2 SMURF2 STRN TTL USP47
